Paper: PMC12874326
Gene lists read by software from the paper's tables and supplementary files (Rummagene). Names were converted to human gene symbols, whatever the organism studied; row order is not kept.

Column: main.nxml-Table_2-Caregivers
Genes (12): BBS9, C12orf57, C2, C3, C4A, C5, C6, C7, C9, ID1, PLAC8, SUPT20H
